Paper: PMC4300495 (part 2 of 6)
Gene lists read by software from the paper's tables and supplementary files (Rummagene). Names were converted to human gene symbols, whatever the organism studied; row order is not kept.

Column: msb0010-0774-sd23.xlsx-ASDgenes-disruptive_in_probands
Genes (66): ADAM33, ADNP, APH1A, ARID1B, ASAH2, BLTP2, BRWD1, BTN1A1, CDC42BPB, CHD8, CNOT3, COL25A1, CSDE1, CUBN, CUL3, DNAH5, DYRK1A, EPHB2, ETFB, FAM8A1, FCRL6, FOXP1, FREM3, GRIN2B, IQGAP2, ITGA5, KATNAL2, KMT2C, LTN1, MBD5, MPHOSPH8, MTMR12, NAPRT, OSER1, PDCD1, PLXNB1, POGZ, POLRMT, PPM1D, PPP1R15B, PRPF39, RAB2A, RELN, RNF38, RPS6KA3, SCN2A, SCP2, SETBP1, SETD2, SHANK2, SLC7A7, SMARCC2, SPAST, SPP2, ST3GAL6, SUCLA2, SVIL, TBR1, TBX18, TCF3, TRPM5, TSPAN17, UBR3, USP15, ZMYM2, ZNF292

Column: msb0010-0774-sd23.xlsx-ASDgenes-disruptive_in_siblings
Genes (8): AK1, DHX37, KANK1, LARGE2, MRPL48, RSRC1, SELP, SYTL3

Column: msb0010-0774-sd23.xlsx-ASDgenes-missense_in_probands
Genes (364): A2M, AADACL2, ABCA12, ABCA13, ABCA2, ABI3BP, ACP2, ADA2, ADAM22, ADCY5, ADGRG5, ADGRV1, AGK, AGO1, AHNAK2, AMY2B, ANK3, ANKS1A, ANTXR1, AP3B2, APAF1, APOC3, AREL1, ARHGAP45, ARHGEF10L, ASB1, ATP2B4, BCORL1, BLTP2, BMP1, BRCA2, BRD1, C2orf42, C3, CACHD1, CACNA1D, CACNA1E, CAPN10, CASK, CCAR2, CCDC14, CCDC18, CCDC90B, CD151, CD72, CDCA7L, CDH5, CDX2, CEP350, CERS6, CFAP251, CHD1, CHD2, CHD3, CHD7, CHRND, CIAO1, CISH, CNOT1, CNOT4, CNST, COL12A1, CPZ, CSMD1, CST9, CTNNB1, CUL5, CYP4F3, DAB2, DAG1, DBR1, DCAF4, DDR2, DDX20, DENND10, DENND5A, DENR, DEPDC7, DICER1, DISC1, DNAH11, DNAH17, DNAH5, DNAH9, DNAJB9, DNMT3A, DPP3, DUS1L, DUSP15, DUSP3, DXO, DYNAP, EBAG9, EFCAB8, EFR3A, EHD2, EIF2B5, ELK1, EMC4, ESS2, FAT1, FBH1, FBXL6, FBXO10, FBXW9, FEZF2, FGD3, FGF22, FN1, FRYL, GAK, GJA10, GLMN, GNAS, GNRHR, GOLGA3, GPR139, GPR146, GPRIN3, GPS1, GRM7, GSAP, GSE1, GTF2IRD1, H2AC8, H2AZ2, HDLBP, HIGD2A, HNRNPF, HSPB2, HTATIP2, IKBIP, IL20RB, INCENP, INPP5B, IQCE, IQGAP3, IRF2BPL, ITGB3, ITSN2, JCAD, JMJD1C, KANK1, KANSL2, KCNMA1, KCNS1, KIAA1549, KIRREL3, KMT2A, KMT5B, KRABD3, KRT80, KRTAP9-3, L1TD1, L3MBTL1, LAMB2, LAMC3, LCN10, LLGL1, LRP1, LTBP1, LY6G6F, MACC1, MADD, MANSC1, MAP4, MCAM, MDN1, MEF2C, MEGF11, METTL14, MICAL2, MINDY2, MKI67, MMP8, MMRN2, MOB4, MPDZ, MR1, MRTFB, MSH6, MST1R, MTCL3, MTMR2, MTMR9, MUC16, MYB, MYBBP1A, MYCBP2, MYH10, MYH9, MYO7B, MYOF, NAA40, NACA, NAV2, NAXD, NCAPD2, NF1, NISCH, NLGN1, NLRX1, NOLC1, NOTCH3, NPFFR2, NR2F1, NR4A2, NSUN7, NTNG1, OBSL1, OPLAH, OPRL1, OR10Z1, OR11L1, OR5AC2, OR8H1, PACS2, PAEP, PBRM1, PCDHB16, PCDHB4, PCNX1, PDIA6, PER1, PGAP6, PHF19, PHF3, PIAS1, PITPNM3, PIWIL4, PLCD4, PLEKHA8, PLOD3, PLXDC1, PNPLA7, POLQ, POLR2A, PPP2R1B, PRCP, PRKCA, PSEN1, PSMG4, PTEN, PTGES, PTGR1, PTK7, PTPRK, PWWP2A, RBMS3, REST, RFX2, RFX8, RGMA, RGS22, RIC1, RIMS2, RNF123, ROS1, RTF1, RTN4RL1, RUVBL1, RYR1, SBF1, SCARB2, SCN1A, SCRIB, SEMA4G, SESN2, SETD5, SFPQ, SGSM3, SH2D3C, SLC17A3, SLC22A9, SLC26A5, SLC30A5, SLC39A5, SLC6A1, SLC6A13, SLC6A3, SLCO1C1, SLFN5, SMARCC1, SMC3, SMCHD1, SNAPC5, SNRK, SNTG1, SORCS1, SP7, SPAG17, SPATA31F1, SPMIP8, SRBD1, SRGAP3, SRPRA, ST3GAL3, STARD9, STAT2, STIL, STK36, STXBP1, STXBP3, SUPT16H, SV2B, SYNE1, SYNRG, TAS2R10, TAS2R3, TATDN2, TBL1XR1, TBR1, TCF7L1, TECTA, TET1, TGM3, TIPIN, TLK2, TMC4, TMPRSS2, TNKS, TOP1, TOPORS, TPK1, TRAF7, TRAPPC14, TREH, TRIO, TROAP, TRPM7, TRRAP, TSC2, TSNARE1, TSR2, TTF2, TTN, TUBA1A, TUBGCP5, UBE3C, UGGT1, UGT2B10, UIMC1, USH2A, USP46, VAV3, VPS39, VWCE, WDR4, XIRP1, XPO5, YTHDC2, ZBTB41, ZC3H12B, ZFP69, ZKSCAN5, ZMYND8, ZNF213, ZNF311, ZNF335, ZNF420, ZNF451, ZNF638, ZNF644, ZNF813

Column: msb0010-0774-sd23.xlsx-ASDgenes-missense_in_siblings
Genes (109): AGPAT4, ALKBH3, AMIGO2, ANKRD44, ANPEP, ARHGEF10L, BAMBI, BECN1, CAPN1, CBLN3, CCDC15, CDH3, CFAP65, CHL1, CHST2, COL11A1, CPM, CRIP3, DCLRE1B, DCX, DDC, DHCR7, DHX30, DIP2B, DLGAP3, DOCK10, DPEP2, DZANK1, EIF4G1, ENDOV, ENOX2, EP300, EPG5, GLRX3, GNA14, HEATR5B, HIPK1, HMGCS2, HPS6, IL6R, INSYN2A, IRAK2, ITGB3, ITPRID1, KIR3DL1, KLC2, LAMA4, LPA, LRP1, MACC1, MAML3, MAN2A1, MAPK8, MDP1, MED12L, MIB2, MKNK2, MOB3C, MUC16, NAA40, NF1, NMBR, NSD1, NT5E, OR2M2, PCSK7, PGAM5, PIK3CG, PKP4, POGK, PPARD, PPP2R5A, PRAG1, PRKAR1B, PRPS2, PRR27, RABEP1, RETREG3, RGS7, ROBO3, SEMA3F, SERPINC1, SH3RF3, SLC6A3, SLC8A1, SNRNP200, SPICE1, SREBF2, SRRM5, STEAP3, STX3, TMEM218, TRIM9, TXNL1, USE1, VPS16, VPS35L, VPS53, WDR19, WWP2, ZDHHC16, ZFYVE26, ZNF133, ZNF320, ZNF423, ZNF780A, ZNF780B, ZW10, ZYG11A

Column: msb0010-0774-sd23.xlsx-ASDgenes-silent_in_probands
Genes (147): ABCC12, ACLY, ADGRL1, AFF4, AK5, ALOX12B, ANKRD35, AOC3, APLF, APLNR, ARHGAP15, ARMC9, ARNT, ARNT2, AXDND1, BRSK2, BSPRY, C10orf90, C3orf38, CACNA1A, CACNA1E, CACNA2D2, CADPS, CCNJ, CD247, CDHR5, CDON, CELA1, CHST5, CLTC, COL15A1, CYP1A2, CYP20A1, CYTH4, DBNL, DDI2, DET1, DGCR8, DNAH7, DPP4, EIF3G, ELL, EPHB6, ERV3-1, ETFBKMT, EWSR1, FAF2, FBLN7, FBXL5, FNIP1, GAD1, GALC, GBP6, GLDC, GMFG, GNA11, GNL3L, GON4L, GPX8, GREB1L, GRIK5, GRIN3B, HLTF, IL1R2, INMT, INTU, ISLR2, ITGA11, ITGA2, ITGB2, KALRN, KATNIP, KCNMA1, KIAA0319, LIPE, LRP1, LRRC8B, LRRIQ1, LRRK1, MARK2, MCM2, MCPH1, MUC4, MYO5B, MYO7A, MYOM2, NAV2, NBEAL1, NDST4, NFASC, NLRP11, NR5A2, NUP133, NUP98, OR2D2, OR6N2, PAQR4, PGD, PKD1L3, PLCD1, PLEC, POPDC2, PPP1R18, ROCK1, RPRD1A, SAFB, SCHIP1, SCYL1, SEC22C, SEL1L, SLC17A6, SLC22A9, SLC34A3, SLC40A1, SLC6A4, SLC8A3, SLC9A1, SPATA6L, SPRR2D, SRGAP1, SRRM2, SYNE2, TBX4, TCERG1L, TCF4, TDRD5, TJP3, TLCD4, TMEFF1, TRAPPC8, TSPYL5, TTC28, TTC39A, TTN, TUBG1, UNK, UPF1, USP18, VKORC1L1, WNT5A, YME1L1, ZBED2, ZBED4, ZDHHC1, ZFC3H1, ZFYVE9, ZNF155

Column: msb0010-0774-sd23.xlsx-ASDgenes-silent_in_siblings
Genes (52): AGBL5, ALDH18A1, ANKRD26, APOBEC3F, ARID3B, ATP1A3, ATP1B4, ATP9B, CCNG1, CDC42BPG, CENPW, CGN, CLEC3A, DCANP1, DCLRE1C, DDR1, DGKH, DRD1, ELL3, FAM184A, FBXW10, IBTK, KIF14, KIF16B, KIF4A, KIFC2, KL, MAP9, MC5R, MED16, MOGAT3, NEB, NRF1, PCDHB13, RAD17, RGS7, RRBP1, SBNO1, SERPINA5, SLC24A1, SMPDL3B, SNRNP200, SPDL1, STARD8, STIMATE-MUSTN1, TDRD5, TEX2, TRAPPC10, WDR6, XRCC5, ZC3H7B, ZNF384

Column: msb0010-0774-sd23.xlsx-ASDgenes-SFARI
Genes (383): ADA, ADARB1, ADCY5, ADK, ADNP, ADORA2A, ADRB2, ADSL, AFF4, AGTR2, AHI1, ANK3, ANKRD11, APBA2, APC, AR, ARHGAP15, ARID1B, ARNT2, ASS1, ATP2B2, ATRNL1, ATRX, ATXN7, AUTS2, AVPR1A, BAIAP2, BCKDK, BCL2, BIN1, BRCA2, BTAF1, C4B, CACNA1B, CACNA1C, CACNA1D, CACNA1F, CACNA1H, CADM1, CADPS2, CAMSAP2, CBS, CD38, CD44, CDH10, CDH8, CDH9, CDKL5, CHD7, CHD8, CHRNA7, CLTCL1, CMIP, CNR1, CNTNAP2, CNTNAP3, COP1, CREBBP, CSNK1D, CTNNA3, CTNNB1, CTTNBP2, CUL3, CXCR3, CYFIP1, DAB1, DAPK1, DCTN5, DCUN1D1, DCX, DDX11, DDX53, DHCR7, DIAPH3, DISC1, DLG4, DLGAP2, DLX1, DLX2, DMD, DMPK, DNAJC19, DNM1L, DPYD, DRD2, DRD3, DUSP22, DYRK1A, EGR2, EHMT1, EIF4E, EIF4EBP2, EML1, EN2, EP300, EP400, EPC2, EPHB2, EPHB6, ERBB4, ERG, ESR1, ESR2, ESRRB, EXT1, F13A1, FABP5, FAM135B, FAT1, FBXO33, FBXO40, FER, FGD1, FHIT, FLT1, FMR1, FOLH1, FOXG1, FOXP1, FOXP2, FRK, FRMPD4, GABRA3, GABRA4, GABRB1, GABRB3, GALNT14, GAN, GAP43, GAS2, GLO1, GNAS, GNB1L, GOLM2, GPX1, GRID2, GRIK2, GRIN2A, GRIN2B, GRIP1, GRM5, GSK3B, GSN, GSTM1, GTF2I, GUCY1A2, HCFC1, HDAC4, HDAC6, HERC2, HLA-A, HLA-DRB1, HMGN1, HNRNPH2, HOMER1, HOXA1, HOXB1, HRAS, HSD11B1, HTR1B, HTR2A, HTR3C, HTR7, HUWE1, ICA1, IL1R2, IL1RAPL1, INPP1, ITGA4, ITGB3, ITGB7, JARID2, JMJD1C, KCND2, KCNJ10, KCTD13, KDM5C, KHDRBS2, KIAA1586, KIF5C, KLC2, KMT5B, LAMA1, LAMB1, LMX1B, LRP2, LRPPRC, LRRC1, LRRC7, LZTS2, MACROD2, MAGED1, MAOA, MAP2, MAPK1, MAPK3, MAPK8IP2, MARK1, MBD1, MBD3, MBD4, MBD5, MBD6, MCC, MCPH1, MECP2, MED12, MEF2C, MET, MRTFB, MSN, MSR1, MTF1, MTHFR, MTX2, MYO16, MYO1A, NBEA, NCKAP5L, NDUFA5, NEFL, NELL1, NF1, NFIA, NIPA2, NIPBL, NLGN1, NLGN3, NLGN4X, NOS1AP, NPAS2, NRCAM, NRP2, NRXN1, NRXN2, NRXN3, NSD1, NSMCE3, NTNG1, NTRK1, NTRK3, OPHN1, OPRM1, OTX1, OXTR, PARD3B, PCDH19, PCDH8, PCDH9, PCDHA11, PCDHA4, PCDHA6, PCDHAC2, PCDHGA11, PDE4A, PDE4B, PECR, PER1, PEX7, PHF8, PIK3CG, PINX1, PITX1, PLAUR, PLCB1, PLCD1, PLN, POGZ, PON1, PPP1R1B, PRKCB, PRKD1, PRKN, PRUNE2, PSD3, PSMD10, PTEN, PTGS2, PTPN11, PTPRC, RAB11FIP5, RAB39B, RAI1, RAPGEF4, RASSF5, RB1CC1, REEP3, RELN, RGS7, RHOXF1, ROBO1, RORA, RPL10, RPP25, RPS6KA2, SATB2, SBF1, SCFD2, SCN1A, SCN2A, SCN8A, SDC2, SEMA5A, SERPINE1, SETD2, SETDB1, SEZ6L2, SGSM3, SH3KBP1, SHANK1, SHANK2, SHANK3, SLC16A3, SLC16A7, SLC1A1, SLC25A12, SLC25A24, SLC30A5, SLC38A10, SLC39A11, SLC4A10, SLC6A4, SLC6A8, SLC9A6, SND1, SNRPN, SNX19, SOX5, SPAST, ST7, ST8SIA2, STK39, STXBP1, SUCLG2, SYN1, SYNE1, SYNGAP1, SYT17, SYT3, TAF1C, TAF1L, TBC1D5, TBL1X, TBL1XR1, TBR1, TBX1, TDO2, TGM3, TH, THRA, TLK2, TMLHE, TNIP2, TOMM20, TRIP12, TSC1, TSC2, TSN, TSPAN7, TSPOAP1, TTN, TUBGCP5, TYR, UBE2H, UBE3A, UBE3B, UBE3C, UBL7, UBR5, UBR7, UPF3B, USP9Y, VASH1, VPS13B, WNK3, WNT2, XPC, XPO1, YEATS2, YTHDC2, ZBTB16, ZNF407, ZNF827

Column: msb0010-0774-sd23.xlsx-ASDgenes-HC_SFARI_syndromic
Genes (42): ADA, ADSL, AHI1, ALDH5A1, ARX, ASTN2, ATP10A, AUTS2, CACNA1C, CACNA1H, CDKL5, CNTN4, CNTNAP2, DHCR7, DISC1, DMD, DMPK, FMR1, FOXP2, GRIK2, HOXA1, ITGB3, LAMB1, MECP2, MET, NF1, NLGN3, NLGN4X, NRXN1, OXTR, PON1, PTCHD1, RAI1, RBFOX1, RELN, SCN1A, SEMA5A, SHANK3, SLC9A6, TSC1, TSC2, UBE3A

Column: msb0010-0774-sd23.xlsx-ASDgenes-synaptome
Genes (1865): AAK1, AARS1, AASDHPPT, ABCB1, ABCB8, ABCD1, ABCD3, ABCF3, ABHD14B, ABI1, ABI2, ABLIM1, ABLIM2, ABLIM3, ABR, ACAA1, ACACA, ACAT1, ACBD5, ACKR1, ACLY, ACO2, ACOT7, ACOT8, ACP1, ACSBG1, ACSL3, ACSL4, ACSL6, ACTA1, ACTA2, ACTB, ACTG1, ACTG2, ACTL6B, ACTN1, ACTN2, ACTN3, ACTN4, ACTR1A, ACTR1B, ACTR2, ACTR3, ACTR3B, ACYP2, ADAM11, ADAM22, ADAM23, ADAR, ADD1, ADD2, ADD3, ADGRB1, ADGRB3, ADGRL1, ADGRL3, AFDN, AFG3L2, AGAP1, AGAP2, AGAP3, AGER, AGK, AGL, AGPAT5, AGRN, AHCY, AHCYL1, AHNAK, AHSA1, AIFM1, AIFM3, AIP, AK1, AK3, AK5, AKAP12, AKAP5, AKAP9, AKR1A1, AKR1C1, AKR1C2, AKR7A2, AKT1, AKT2, ALCAM, ALDH16A1, ALDH1A1, ALDH1L1, ALDH2, ALDH3A2, ALDH4A1, ALDH5A1, ALDH6A1, ALDH7A1, ALDOA, ALDOC, ALPL, AMER2, AMHR2, AMPD2, AMPH, ANK1, ANK2, ANK3, ANKFY1, ANKRD24, ANKS1B, ANXA1, ANXA11, ANXA2, ANXA3, ANXA5, ANXA6, ANXA7, AP1B1, AP1G1, AP1M1, AP1S1, AP2A1, AP2A2, AP2B1, AP2M1, AP2S1, AP3B1, AP3B2, AP3D1, AP3M2, AP3S1, AP3S2, APC, APOD, APOE, APOL2, APOO, APOOL, APP, APPL1, APPL2, AQP1, AQP4, ARC, ARCN1, ARF1, ARF3, ARF5, ARFGAP2, ARFGAP3, ARFGEF2, ARHGAP1, ARHGAP21, ARHGAP23, ARHGAP26, ARHGAP35, ARHGDIA, ARHGEF2, ARHGEF7, ARHGEF9, ARID3B, ARL2BP, ARMC10, ARNT, ARPC1A, ARPC2, ARPC3, ARPC4, ARPC5L, ARRB1, ARVCF, ASB7, ASPM, ASTN1, ASTN2, ATAD1, ATAD3A, ATF7IP, ATG16L1, ATIC, ATL1, ATL2, ATP12A, ATP13A1, ATP1A1, ATP1A2, ATP1A3, ATP1A4, ATP1B1, ATP1B2, ATP2A1, ATP2A2, ATP2B1, ATP2B2, ATP2B3, ATP2B4, ATP4A, ATP5F1A, ATP5F1B, ATP5F1C, ATP5F1D, ATP5IF1, ATP5ME, ATP5MF, ATP5MG, ATP5MK, ATP5PB, ATP5PD, ATP5PF, ATP5PO, ATP6V0A1, ATP6V0C, ATP6V0D1, ATP6V0D2, ATP6V1A, ATP6V1B1, ATP6V1B2, ATP6V1C1, ATP6V1C2, ATP6V1D, ATP6V1E1, ATP6V1E2, ATP6V1F, ATP6V1G1, ATP6V1G2, ATP6V1G3, ATP6V1H, ATP8A1, ATP8A2, ATRX, ATXN10, AUH, AVPI1, AZI2, B3GAT3, BAD, BAG2, BAG3, BAG5, BAIAP2, BANF1, BASP1, BAZ1B, BCAN, BCAS1, BCKDK, BCR, BDH1, BEGAIN, BIN1, BIRC6, BLNK, BLVRB, BRSK1, BRSK2, BSG, BSN, BTBD17, C1QBP, C1QC, C2CD5, C3, CA1, CA2, CA4, CACNA2D1, CACNA2D2, CACNA2D3, CACNB1, CACNB3, CACNB4, CACNG2, CACNG3, CACYBP, CAD, CADPS, CALB2, CALCOCO1, CALM1, CALM2, CALM3, CALML5, CALR, CAMK2A, CAMK2B, CAMK2D, CAMK2G, CAMKK1, CAMKK2, CAMKV, CAMSAP3, CAND1, CAND2, CANX, CAP1, CAP2, CAPG, CAPN1, CAPN5, CAPZA1, CAPZA2, CAPZA3, CAPZB, CASK, CASKIN1, CAT, CAV1, CBLN1, CBR1, CBR3, CC2D1A, CCDC124, CCDC127, CCDC22, CCDC93, CCNG2, CCNY, CCT2, CCT3, CCT4, CCT5, CCT6A, CCT6B, CCT7, CCT8, CD47, CD59, CD81, CD9, CDC42, CDC42BPA, CDC42BPB, CDC42EP4, CDH10, CDH13, CDH2, CDH4, CDIPT, CDK5, CDK5R1, CDK5RAP3, CDKL2, CDKL5, CEND1, CEP170B, CFL1, CFL2, CHAT, CHCHD3, CHCHD6, CHL1, CHMP1A, CHMP4B, CISD1, CIT, CKAP4, CKAP5, CKB, CKMT1B, CLASP1, CLASP2, CLCN3, CLIP1, CLIP2, CLIP3, CLMN, CLTA, CLTB, CLTC, CLU, CMC1, CMPK1, CNDP2, CNKSR2, CNP, CNTFR, CNTN1, CNTN2, CNTNAP1, CNTNAP2, COASY, COG3, COL1A1, COL5A3, COMTD1, COPA, COPB2, COPG1, COPS3, COQ10B, CORO1A, CORO1B, CORO1C, CORO2A, CORO2B, COX4I1, COX5A, COX5B, COX6B1, COX6C, COX7A2L, COXFA4, CPEB3, CPLX2, CPNE5, CPNE6, CPT1A, CPT2, CRAT, CRIP2, CRIPT, CRKL, CRMP1, CRTAC1, CRYAB, CRYM, CRYZ, CS, CSE1L, CSNK1D, CSNK1E, CSNK2A1, CSNK2A2, CSNK2B, CSPG5, CSRP1, CST3, CTBP1, CTNNA1, CTNNA2, CTNNB1, CTNND1, CTNND2, CTTN, CTTNBP2, CUL5, CYB5B, CYB5R1, CYBRD1, CYC1, CYCS, CYFIP1, CYFIP2, CYLD, CYP1B1, CYRIA, CYRIB, CYTH2, CYTH3, DAAM1, DAAM2, DAB2IP, DAD1, DARS1, DBN1, DBNL, DBT, DCAKD, DCLK1, DCLK2, DCTN1, DCTN2, DCTN3, DCTN4, DCX, DDAH1, DDOST, DDR1, DDRGK1, DDX1, DDX17, DDX3X, DDX5, DDX6, DECR1, DECR2, DES, DGKB, DGKZ, DHRS4, DHRS7B, DHX30, DIP2B, DIRAS1, DIRAS2, DLAT, DLD, DLG1, DLG2, DLG3, DLG4, DLGAP1, DLGAP2, DLGAP3, DLGAP4, DLST, DMD, DMTN, DMWD, DMXL2, DNAJA1, DNAJA2, DNAJA3, DNAJB1, DNAJB2, DNAJB4, DNAJB6, DNAJC11, DNAJC13, DNAJC19, DNAJC5, DNAJC6, DNM1, DNM1L, DNM2, DNM3, DOC2A, DOCK1, DOCK10, DOCK2, DOCK3, DOCK4, DOCK5, DOCK7, DOCK9, DPM1, DPP10, DPP3, DPP4, DPP6, DPYSL2, DPYSL3, DPYSL4, DPYSL5, DSG1, DSP, DST, DSTN, DTD1, DTNA, DUSP10, DUSP3, DUSP4, DYNC1H1, DYNC1I1, DYNC1I2, DYNC1LI1, DYNC1LI2, DYNLL1, DYNLL2, DYNLRB1, DYNLRB2, ECI2, EDARADD, EEA1, EEF1A1, EEF1A2, EEF1B2, EEF1D, EEF1G, EEF2, EFHD2, EFR3A, EFR3B, EHD1, EHD3, EHD4, EHMT2, EIF2AK2, EIF2S1, EIF3C, EIF4A2, EIF4B, EIF4E, EIF4G1, EIF5A, ELFN2, ELMO2, EMC1, EMC2, EMC4, ENAH, ENDOG, ENO1, ENO2, ENO3, ENPP6, EPB41, EPB41L1, EPB41L2, EPB41L3, EPB42, EPHA4, EPN2, EPPK1, EPRS1, EPS15, EPS15L1, EPX, ERBIN, ERC1, ERC2, ERLIN1, ERLIN2, ETFB, ETFDH, EVL, EXO5, EXOC1, EXOC2, EXOC3, EXOC4, EXOC5, EXOC6, EXOC6B, EXOC7, EXOC8, EXT2, EZR, F2RL1, F2RL3, FAAH, FABP3, FABP5, FABP7, FAM107A, FAM171A1, FAM81A, FARP1, FARSA, FARSB, FASN, FBXO2, FBXO31, FBXO41, FDPS, FES, FGB, FGD4, FGF2, FGG, FH, FIBP, FIS1, FKBP15, FKBP1B, FKBP4, FKBP8, FLII, FLNA, FLNC, FLOT1, FLOT2, FMN2, FMNL1, FMNL2, FMNL3, FN3K, FRYL, FSCN1, FSD1, FTH1, FUS, FXR2, FXYD2, FXYD6, FXYD7, FYN, G3BP2, G6PD, GABARAPL2, GABBR1, GABBR2, GABRA1, GABRA4, GAD1, GAK, GAP43, GAPDH, GAPVD1, GAS7, GDAP1, GDAP1L1, GDF7, GDI1, GDI2, GFAP, GGA3, GIPC1, GIT1, GIT2, GJA1, GJB6, GK, GLG1, GLIPR2, GLOD4, GLS, GLS2, GLUD1, GLUL, GNA11, GNA12, GNA13, GNA14, GNAI1, GNAI2, GNAI3, GNAL, GNAO1, GNAQ, GNAS, GNAZ, GNB1, GNB2, GNB4, GNB5, GNG12, GNG2, GNG3, GNG7, GNL1, GNPAT, GOLGA2, GOLGA7B, GOLGB1, GOLPH3, GOSR1, GOT1, GOT2, GPC1, GPD2, GPHN, GPI, GPM6A, GPR158, GPR85, GPRASP2, GPRC5B, GPRIN1, GPSM1, GPX1, GPX4, GRB10, GRB2, GRHPR, GRIA1, GRIA2, GRIA3, GRIA4, GRID2, GRIK2, GRIN1, GRIN2A, GRIN2B, GRIN2D, GRIP1, GRK2, GRM1, GRM2, GRM3, GRM5, GRM7, GSK3B, GSN, GSTK1, GSTM2, GSTM3, GSTO1, GSTP1, GUCY1A2, GUK1, H1-4, H2AC8, H4C1, HACD3, HADH, HADHA, HADHB, HAPLN1, HAPLN2, HARS2, HBA1, HBA2, HBB, HBD, HCK, HCN2, HDLBP, HECW1, HECW2, HEPACAM2, HGS, HIBCH, HIGD1A, HIP1, HIP1R, HK1, HMOX2, HNRNPA1, HNRNPK, HNRNPM, HOMER1, HOMER2, HOMER3, HOOK3, HORMAD1, HPCA, HPCAL1, HRAS, HSD17B10, HSD17B12, HSD17B4, HSDL1, HSDL2, HSP90AA1, HSP90AB1, HSP90B1, HSPA12A, HSPA1A, HSPA1B, HSPA1L, HSPA2, HSPA4, HSPA4L, HSPA5, HSPA6, HSPA8, HSPA9, HSPB1, HSPB8, HSPD1, HSPH1, HTT, IARS1, IARS2, ICA1, ICAM5, IDH2, IDH3A, IDH3B, IDH3G, IGSF21, IGSF8, IL1RAPL1, IL5RA, IMMT, IMPA1, INA, INF2, IPO5, IPO7, IQGAP1, IQSEC1, IQSEC2, IQSEC3, IRGQ, IRS1, ITFG1, ITGAX, ITSN1, ITSN2, JAKMIP2, JUP, KALRN, KANK2, KARS1, KBTBD11, KCNA1, KCNA2, KCNA3, KCNAB1, KCNAB2, KCNJ12, KCNJ4, KCNMA1, KCNQ2, KCTD12, KCTD16, KCTD8, KEL, KGD4, KIAA0408, KIAA0513, KIAA1217, KIAA1549, KIF1A, KIF20B, KIF21A, KIF2A, KIF2B, KIF2C, KIF3A, KIF5A, KIF5B, KIF5C, KIFAP3, KLC1, KLC2, KPNA1, KPNB1, KRAS, KRT24, KRT5, KRT6A, KTN1, L1CAM, LANCL1, LANCL2, LAP3, LASP1, LCAT, LCK, LCP1, LDHA, LDHB, LETM1, LGALS8, LGI1, LIMA1, LIMCH1, LIME1, LIN7A, LIN7B, LIN7C, LINGO1, LIPE, LLGL1, LMNA, LMNB1, LMNB2, LMO7, LMTK2, LMTK3, LONP1, LRP1, LRPPRC, LRRC40, LRRC47, LRRC57, LRRC59, LRRC7, LRRC8A, LRRTM1, LRSAM1, LSAMP, LY6H, LYN, LYNX1, LZTS1, MACF1, MACROD1, MADD, MAG, MAGEF1, MAGI2, MAOA, MAOB, MAP1A, MAP1B, MAP1LC3A, MAP2, MAP2K1, MAP2K2, MAP2K3, MAP2K7, MAP3K12, MAP4, MAP6, MAP6D1, MAP7D1, MAPK1, MAPK10, MAPK3, MAPK8IP1, MAPK8IP3, MAPRE1, MAPRE2, MAPRE3, MAPT, MARCKSL1, MARK1, MARK2, MBP, MCCC1, MCCC2, MCU, MDH1, MDH2, ME3, MECR, MFF, MFN2, MGST3, MIF, MINK1, MLF1, MLF2, MOG, MPC1, MPC2, MPO, MPP1, MPP2, MPP3, MPP7, MPRIP, MRAS, MRTFB, MSN, MTARC2, MTCH1, MTCH2, MTDH, MTHFD1, MTHFD1L, MTMR14, MTX1, MTX2, MVP, MYCBP2, MYH10, MYH11, MYH14, MYH6, MYH9, MYL4, MYL6, MYL6B, MYO18A, MYO1B, MYO1C, MYO1D, MYO1E, MYO1F, MYO5A, MYO5C, MYO6, NAP1L1, NAP1L4, NAPA, NAPB, NAPG, NBEA, NCALD, NCAM1, NCAM2, NCAN, NCDN, NCKAP1, NCKAP1L, NCKIPSD, NDEL1, NDRG1, NDRG2, NDUFA10, NDUFA12, NDUFA13, NDUFA2, NDUFA5, NDUFA6, NDUFA7, NDUFA8, NDUFA9, NDUFB10, NDUFB4, NDUFB6, NDUFB7, NDUFB8, NDUFB9, NDUFC2, NDUFS1, NDUFS2, NDUFS3, NDUFS6, NDUFS7, NDUFV1, NDUFV2, NDUFV3, NEBL, NEDD4, NEFH, NEFL, NEFM, NEGR1, NEO1, NF1, NFASC, NFKBIE, NGEF, NHERF2, NINJ2, NIPSNAP1, NIPSNAP2, NKIRAS1, NLGN1, NLGN2, NLGN3, NME1, NME2, NME3, NNT, NOMO1, NOS1, NPEPPS, NPM1, NPTN, NPTX1, NRAS, NRCAM, NRGN, NRN1, NRXN1, NRXN2, NRXN3, NSF, NSFL1C, NT5C1B, NT5E, NTM, NTRK2, NUDCD2, NUMBL, OGDH, OGDHL, OGT, OLA1, OLFM1, OLFM2, OMG, OPA1, OPCML, OSCP1, OXCT1, OXR1, PABPC1, PABPC4, PACS1, PACSIN1, PACSIN2, PADI2, PAFAH1B1, PAICS, PAK1, PALM, PALM2AKAP2, PAPLN, PARK7, PARP1, PBXIP1, PC, PCBP1, PCBP2, PCCA, PCDH1, PCDHB6, PCLO, PCMT1, PDCD6IP, PDE10A, PDE11A, PDE1A, PDE2A, PDE4B, PDE4D, PDE8A, PDHA1, PDHB, PDHX, PDIA3, PDIA6, PDK1, PDK3, PDLIM7, PDP1, PDPK1, PDXK, PDXP, PEA15, PEBP1, PES1, PEX11B, PEX5L, PFKL, PFKM, PFKP, PFN1, PFN2, PGAM1, PGAM2, PGAM5, PGD, PGK1, PGK2, PGM1, PGM2L1, PGRMC1, PHACTR1, PHB1, PHB2, PHGDH, PHLDB1, PHYHIP, PI4KA, PICALM, PICK1, PIEZO1, PIGK, PIK3CA, PIN1, PINK1, PIP4K2A, PIP4K2B, PIP5K1C, PITPNA, PKLR, PKM, PKN1, PKP4, PLA2G4A, PLCB1, PLCB4, PLCD1, PLCD3, PLCG1, PLD3, PLEC, PLEK, PLEKHA1, PLEKHA5, PLEKHA6, PLLP, PLP1, PLPBP, PLPP3, PLXNA1, PLXNA2, PLXNA3, PLXNA4, PMCH, PMVK, PNKD, PNPLA6, POP4, POR, PPFIA1, PPFIA2, PPFIA3, PPFIA4, PPIA, PPIAL4A, PPIB, PPID, PPIL1, PPM1E, PPP1CA, PPP1CB, PPP1CC, PPP1R12A, PPP1R21, PPP1R7, PPP1R9A, PPP1R9B, PPP2CA, PPP2R1A, PPP2R5D, PPP3CA, PPP3CB, PPP3CC, PPP5C, PRAF2, PRDX1, PRDX2, PRDX5, PRDX6, PREX1, PRICKLE2, PRKACA, PRKACB, PRKAG3, PRKAR1A, PRKAR2A, PRKAR2B, PRKCA, PRKCB, PRKCE, PRKCG, PRKDC, PRKG1, PRKG2, PRKRA, PRMT5, PRNP, PRODH, PRPH, PRPS1, PRR7, PRRT1, PRUNE2, PSD, PSD3, PSMA4, PSMB6, PSMC1, PSMC3, PSMD1, PSMD10, PSMD11, PSMD14, PSMD2, PTK2, PTK2B, PTPN11, PTPN23, PTPN5, PTPRD, PTPRF, PTPRS, PTPRZ1, PURA, PURB, PYCR1, PYCR3, PYGB, PYGM, QDPR, RAB10, RAB11A, RAB11B, RAB11FIP2, RAB11FIP5, RAB12, RAB13, RAB14, RAB15, RAB18, RAB1A, RAB1B, RAB21, RAB2A, RAB2B, RAB35, RAB37, RAB3A, RAB3C, RAB3D, RAB3GAP1, RAB3GAP2, RAB4B, RAB5A, RAB5B, RAB5C, RAB6A, RAB6B, RAB7A, RAB8A, RAB8B, RABAC1, RABEP1, RABGAP1L, RAC1, RAC2, RACGAP1, RACK1, RAF1, RALA, RAN, RANBP9, RANGAP1, RAP1A, RAP1GAP, RAP1GDS1, RAP2A, RAP2C, RAPGEF2, RAPGEF4, RAPH1, RARS1, RASAL1, RASAL2, RASGRF2, RBX1, RDX, REEP5, RELCH, REPS2, REV3L, RFTN1, RGS17, RGS6, RGS7, RGS8, RHOA, RHOB, RHOG, RHOT1, RHOT2, RIC8A, RIMBP2, RIMS1, RIMS2, RIN1, RIOX2, RMDN3, ROCK1, ROCK2, ROGDI, RP2, RPH3A, RPL10, RPL10A, RPL11, RPL12, RPL13, RPL13A, RPL14, RPL17, RPL18, RPL18A, RPL19, RPL22, RPL23, RPL23A, RPL24, RPL27, RPL3, RPL30, RPL31, RPL35, RPL36, RPL38, RPL4, RPL5, RPL6, RPL7, RPL7A, RPL8, RPL9, RPLP0, RPLP1, RPN1, RPN2, RPS10, RPS11, RPS12, RPS13, RPS14, RPS15, RPS15A, RPS16, RPS17, RPS18, RPS19, RPS2, RPS21, RPS25, RPS27, RPS27A, RPS27L, RPS3, RPS3A, RPS4X, RPS5, RPS6, RPS6KA3, RPS6KB1, RPS7, RPS8, RPS9, RPSA, RRBP1, RRM1, RTN1, RTN3, RTN4, RTN4RL2, RUFY3, RUNX3, RYR2, S100A1, S100A13, S100A4, S100A9, S100B, SACM1L, SACS, SAE1, SAMM50, SAR1A, SBF1, SBF2, SCAMP3, SCCPDH, SCD5, SCFD1, SCIN, SCN1A, SCN2A, SCRIB, SCRN1, SDCBP, SEC13, SEC14L2, SEC22B, SEC23A, SEC24C, SEC31A, SERPINA3, SERPINE2, SERTAD4, SESTD1, SF3B2, SFN, SFPQ, SFXN1, SFXN3, SFXN5, SGCD, SGIP1, SGSM1, SGTA, SH3BGRL2, SH3GL1, SH3GL2, SH3GL3, SH3GLB2, SH3KBP1, SH3PXD2A, SHANK1, SHANK2, SHANK3, SHARPIN, SHC1, SHMT2, SHTN1, SIPA1L1, SIRPA, SIRT2, SKIC2, SKIC3, SLC12A2, SLC12A5, SLC17A6, SLC17A7, SLC18A2, SLC18A3, SLC1A1, SLC1A2, SLC1A3, SLC25A1, SLC25A11, SLC25A12, SLC25A13, SLC25A18, SLC25A22, SLC25A3, SLC25A31, SLC25A4, SLC25A46, SLC25A5, SLC25A6, SLC27A1, SLC27A4, SLC2A1, SLC30A3, SLC32A1, SLC3A2, SLC4A1, SLC4A3, SLC4A4, SLC6A1, SLC6A11, SLC6A17, SLC8A2, SLK, SLMAP, SMARCA1, SMC3, SNAP25, SNAP29, SNAP47, SNAP91, SNCA, SNCAIP, SND1, SNPH, SNRPA1, SNTA1, SNTB1, SNTB2, SNX1, SNX12, SNX2, SNX27, SNX3, SNX4, SNX5, SNX6, SNX9, SOD1, SOD2, SORBS1, SORBS2, SOS1, SOX4, SOX7, SPATA2L, SPECC1, SPHK2, SPINK5, SPIRE1, SPTAN1, SPTB, SPTBN1, SPTBN2, SPTBN4, SRC, SRGAP3, SRI, SRPK2, SRPRA, SRPRB, SRR, SSBP1, SSR1, ST14, STAT1, STC1, STIP1, STK32C, STK38L, STK39, STOM, STOML2, STON2, STRAP, STRIP2, STRN, STRN4, STUB1, STX12, STX16, STX1A, STX1B, STX4, STX6, STX7, STXBP1, STXBP2, STXBP3, STXBP5, STXBP6, SUCLA2, SUCLG1, SV2A, SV2B, SV2C, SYBU, SYCP1, SYN1, SYN2, SYN3, SYNCRIP, SYNE1, SYNGAP1, SYNGR1, SYNGR2, SYNGR3, SYNGR4, SYNJ1, SYNJ2, SYNM, SYNPO, SYP, SYT1, SYT12, SYT17, SYT2, SYT3, SYT5, SYT7, TACC1, TAGLN2, TAGLN3, TALDO1, TAOK1, TAOK2, TARS3, TBC1D17, TBC1D24, TBCB, TBCD, TBK1, TCP1, TCP11L1, TENM4, TEX9, TFAM, THY1, TIMM50, TJAP1, TJP1, TJP2, TKT, TLN1, TLN2, TM7SF2, TMED3, TMED9, TMEM126A, TMEM132B, TMEM33, TMEM65, TMOD1, TMOD2, TNC, TNIK, TNPO1, TNR, TOLLIP, TOM1L2, TOMM20, TOMM34, TOMM40L, TOMM70, TP53BP1, TPD52L1, TPI1, TPM1, TPM2, TPM3, TPM4, TPP1, TPPP, TPT1, TRAF3, TRAP1, TRAPPC3, TRAPPC9, TRIM2, TRIM3, TRIM32, TRIM37, TRIM9, TRIO, TSC1, TSC2, TSC22D4, TSG101, TTC7B, TTYH1, TTYH2, TUBA1A, TUBA1B, TUBA1C, TUBA4A, TUBA8, TUBB1, TUBB2A, TUBB2B, TUBB3, TUBB4B, TUBB6, TUFM, TWF1, TXNL1, UBA1, UBA52, UBB, UBC, UBE2M, UBE2N, UBE2V1, UBE2V2, UBE3C, UBE4A, UBL4A, UBR4, UBXN6, UCHL1, UFL1, UGP2, UNC13A, UPF1, UQCRB, UQCRC1, UQCRC2, UQCRFS1, UQCRH, UQCRQ, USO1, USP14, USP15, USP5, USP9X, VAC14, VAMP1, VAMP2, VAMP3, VAPA, VAPB, VARS1, VAT1, VAV2, VCAN, VCL, VCP, VCPIP1, VDAC1, VDAC2, VDAC3, VEGFA, VGF, VIM, VPS11, VPS16, VPS18, VPS26A, VPS28, VPS29, VPS33A, VPS35, VPS39, VPS41, VPS45, VPS4A, VPS52, VPS53, VPS8, VSNL1, VTA1, VTI1A, VTI1B, WASF1, WASF2, WASF3, WASHC4, WASHC5, WASL, WDR1, WDR37, WDR47, WDR48, WDR6, WDR7, WDR89, WDR91, WFS1, WIF1, WIPF2, WNK1, WNT10A, WWP1, XPO1, XPO7, XRCC1, XYLT1, YARS1, YES1, YWHAB, YWHAE, YWHAG, YWHAH, YWHAQ, YWHAZ, ZNF451, ZWINT

Column: msb0010-0774-sd25.xlsx-ExpressionAnalysis-GROUP_1_GENEs_enriched_in_T1_regions
Genes (56): ACTN4, AMOT, ARHGAP18, ATP2B2, BCAS1, BNC1, CNTNAP4, CRIPT, DLG1, DTNA, DYNLL2, ERBIN, EXOC3, EXOC5, FZD2, GRID2, GRID2IP, GRIN2C, GRIN2D, GRM3, GUCY1A2, HTR2C, IL16, INPP1, KCNA5, KCND2, KCNJ10, KCNJ15, KCNJ2, KIF13B, KRT34, KRT35, LDB3, LDLRAP1, LPL, LRP2, LRP2BP, LRRC1, MARCHF2, MYOZ1, NLGN3, NOS1, PGM5, PRLHR, S100A3, SCN1A, SCN5A, SDCBP, SEMA4C, SNTA1, SNTB1, THAP10, TJAP1, TNN, USP6NL, UTRN

Column: msb0010-0774-sd25.xlsx-ExpressionAnalysis-GROUP_2_GENEs_enriched_in_T2_regions
Genes (61): ACTN2, ANKS1B, APBA1, ATP2B4, CACNG2, CAMK2A, CAMK2B, CASK, CCS, CNTNAP3, DGKZ, DLG2, DLG3, DLG4, DLGAP1, DLGAP2, DLGAP3, DLGAP4, DMD, DNAL4, DYNLL1, EXOC4, EXOC6, GDA, GLS, GRIA1, GRIA2, GRIA3, GRIA4, GRIK1, GRIK2, GRIK3, GRIK5, GRIN2A, GRIN2B, KCNA4, KCNJ12, KCNJ4, LIN7A, LIN7B, LIN7C, LONP2, MAPK12, MAST1, MPP7, MYO5A, NLGN1, NLGN2, NLGN4X, NRXN2, NRXN3, PICK1, PTPN4, PTPRN, SHANK2, SHANK3, SNTB2, SYNGAP1, TBR1, THAP8, ZDHHC23

Column: msb0010-0774-sd22.xlsx-Clusters-Unnamed_1
Genes (804): A1BG, AADAC, AAMP, AANAT, ABCA1, ABCA2, ABCA4, ABCB7, ABCC1, ABCC2, ABCD1, ABCG5, ABL1, ABTB1, ACACA, ACACB, ACADVL, ACAN, ACAP1, ACAT2, ACHE, ACKR1, ACOT2, ACOX1, ACTA1, ACTA2, ACTN1, ACTN3, ACTN4, ACVR1, ADA, ADAM11, ADARB1, ADCY2, ADCY6, ADCYAP1, ADD2, ADGRB1, ADGRB2, ADORA1, ADPRH, ADRA2A, ADRA2B, ADRB1, AGER, AGFG1, AGL, AGRP, AGTR1, AGTR2, AHCYL1, AKAP3, AKAP4, AKR1C1, AKR7A2, AKT2, ALAS2, ALCAM, ALDH1B1, ALDH2, ALDH3A2, ALDOA, ALDOB, ALOX12, ALOX5, ALPI, AMHR2, AMIGO1, ANG, ANGPT1, ANK1, ANK2, ANOS1, AP1B1, AP2A1, AP2A2, AP2B1, AP2S1, AP4M1, APC, APCS, APEH, APLP2, APOA1, APOA4, APOC1, APOF, ARCN1, ARF4, ARF5, ARL1, ARL6IP4, ARR3, ARSA, ARSL, ARVCF, ASGR1, ASIC2, ASS1, ATOX1, ATP12A, ATP13A2, ATP2A1, ATP2B1, ATP5MC3, ATP5PB, ATP5PF, ATP6V0C, ATP6V1B1, AVP, AVPR1A, B2M, B3GALT1, B3GALT4, B4GALT1, BAAT, BAD, BBOX1, BCHE, BCKDHA, BCL9, BDKRB1, BGN, BICD1, BLOC1S1, BLZF1, BMI1, BMP1, BNIP3, BRDT, BSCL2, BTF3, BTG1, BTN1A1, BUB1, BYSL, BZW1, C1GALT1C1, C2, C4A, C5, C5AR1, C8A, C9, CA1, CA12, CA2, CA8, CACNA1D, CACNA1E, CACNA1F, CACNB1, CALCRL, CALM1, CALML3, CAMLG, CAPN3, CAPZA2, CASQ2, CBR3, CCDC112, CCDC93, CCK, CCN1, CCN2, CCN4, CCNC, CCNDBP1, CCNF, CCNH, CCNL1, CCP110, CCR1, CCR10, CCR6, CCR7, CD14, CD180, CD200, CD28, CD34, CD40LG, CD7, CD86, CD9, CDC6, CDH3, CDH4, CDH6, CDK3, CDSN, CEACAM5, CELSR2, CENPA, CENPI, CEP55, CES1, CETN1, CETN2, CFB, CGA, CHGB, CHKA, CHMP1A, CHRNA1, CHRNA4, CIAO1, CIAPIN1, CIDEA, CISH, CKM, CLASRP, CLCA1, CLCN2, CLCN3, CLDN3, CLDN4, CLEC4M, CLGN, CLIC3, CLIP2, CLK3, CLN3, CLP1, CLPTM1, CNGA1, CNN1, CNOT3, CNTF, CNTFR, CNTN1, COG1, COG5, COL11A1, COL2A1, COL3A1, COL4A3, COL7A1, COL9A2, COMMD3, CORO1A, CORT, COX4I1, COX5B, CPLANE2, CPSF4, CR1, CRH, CRHBP, CRIP1, CRP, CRY2, CRYAA, CRYM, CSF2, CSNK1E, CSNK1G1, CSNK1G3, CSNK2B, CSPG4, CSRP2, CST5, CSTA, CTDNEP1, CTSD, CTSG, CTSK, CX3CR1, CXCR3, CYB5A, CYB5R3, CYBA, CYP11A1, CYP1A2, CYTH1, CYTH3, DAPK3, DAZ1, DDX19A, DENR, DESI1, DGKA, DGKB, DGKD, DHCR7, DHX29, DLAT, DLG5, DLX2, DMBT1, DMWD, DNAJB9, DPEP1, DPM1, DPP4, DR1, DRD1, DRD2, DRD3, DRG2, DRP2, DST, DUSP3, DYNC1LI2, DYNC2LI1, EBP, EDA, EDNRA, EFEMP1, EFNA1, EIF2AK4, EIF2B4, EIF4EBP1, EIF4EBP3, EIF4H, ELP4, EMC2, EMG1, EMILIN1, EML1, EMP2, ENO2, ENTPD6, EPHB4, ERGIC3, ETF1, ETFB, EVPL, EXTL3, EYA3, F11, F3, FAP, FATE1, FBN2, FCGR3B, FDFT1, FER, FEZ2, FGF12, FGF8, FGFR4, FHIP1B, FIBP, FIG4, FKBP1B, FKBP2, FLNA, FNTB, FRMPD4, FRZB, FSHR, FURIN, FXN, FXYD3, FZD3, FZD4, GABBR1, GABRA1, GABRA2, GABRB2, GABRR1, GAD1, GAGE5, GALK1, GALNS, GALT, GAP43, GAS1, GAST, GCAT, GCG, GCK, GCSH, GDI1, GDNF, GEM, GFRA2, GFRA3, GINS1, GJA5, GJB3, GLRB, GM2A, GMPPB, GNAL, GNAS, GNB1, GNPAT, GOLGA3, GOT1, GPAA1, GPC1, GPM6A, GPR143, GPX4, GRHL1, GRIN1, GSTM1, GTF3A, GTF3C2, GUCY2F, GZMB, H3C2, HACL1, HAND1, HAPLN1, HAS2, HAUS5, HBB, HCN2, HCST, HGH1, HK3, HLA-DPB1, HLA-E, HLA-F, HMMR, HOXC9, HTN1, HTR1B, HTR7, HYAL2, ICAM1, ICOSLG, IDE, IDO1, IFIT2, IFT27, IFT38, IGF1, IGF2, IGFBP7, IGHMBP2, IL10, IL10RB, IL11, IL12A, IL12RB1, IL17B, IL1B, IL21R, IL27RA, IL33R, IL6, ILK, INSL3, IRAG2, ISL1, ITGA8, ITGAD, ITGAL, ITGAM, ITGB7, ITIH2, ITPR1, JAG1, KCNB1, KCNC1, KCNE1, KCNF1, KCNH2, KCNJ6, KCNJ8, KCNK3, KCNQ2, KDELR1, KIAA0232, KISS1, KLF7, KLHDC10, KLRG1, LAMP2, LATS1, LCN1, LCN2, LCP1, LGALS7, LGALS9, LGI1, LHX1, LHX3, LIF, LIMD1, LIMS1, LIPE, LMAN1, LMCD1, LMX1B, LNPEP, LOX, LOXL1, LPP, LRBA, LRP6, LRRK1, LTA, LYPD3, LYST, MADD, MAFB, MAGEA1, MAGEA4, MAGI1, MAGI2, MAK, MALL, MAPK4, MAPRE2, MARCO, MARK2, MAT2A, MC1R, MC2R, MCM3AP, MCOLN1, MEFV, MELK, MEOX1, MEOX2, MEST, METTL1, MLNR, MMP1, MMP14, MMP8, MMP9, MPDZ, MPHOSPH10, MPP3, MPST, MPZ, MRPL23, MRPL49, MSTN, MT-CO1, MT-ND1, MT-ND6, MT1G, MTFR1, MTMR6, MTX2, MUC2, MUC5AC, MUSK, MVD, MYO9A, MYOC, NAE1, NARS1, NASP, NAT1, NCAPD2, NDUFA12, NDUFB8, NDUFV3, NEB, NEFH, NEFM, NEK2, NEUROD2, NFIC, NFKBIL1, NFRKB, NMB, NME1, NME5, NMT1, NMUR1, NNAT, NOMO1, NPBWR1, NPC1, NPPB, NPY, NRCAM, NRL, NRXN1, NTN1, NTNG1, NTS, NUCB1, NUCB2, OAZ1, OCRL, ODF1, OGT, OMG, OMP, OPRL1, PAH, PAM, PAPPA, PARN, PARP11, PARP4, PATJ, PAX9, PCSK5, PDCD1, PDCD2, PDCD6, PDE1B, PDE4B, PDE9A, PDIA3, PDZK1, PEX1, PEX10, PEX11B, PEX7, PFKM, PI4KA, PIGA, PIK3C3, PIP5K1A, PIP5K1C, PISD, PITPNA, PITPNC1, PKD1, PKMYT1, PLCB2, PLPPR4, PLXNA2, PLXNB3, PLXND1, PNMA1, PODXL, POLA1, POLD2, POLE, POLR1H, POLR3D, PPBP, PPFIA4, PPM1F, PPOX, PPP1R12B, PPP3CA, PPP4R1, PREPL, PRF1, PRKACB, PRKAR1B, PRKAR2B, PRKCSH, PROM1, PRSS23, PSD, PSEN1, PSPH, PSPN, PTCH1, PTH, PTHLH, PTPN9, PTPRD, PTPRZ1, PUM2, PXMP2, PYGM, PYROXD1, QPRT, RAB11A, RAB3GAP1, RAB3IL1, RAB5B, RAB5C, RABEPK, RABIF, RABL2B, RAD51C, RAI2, RALB, RASGRP2, RBBP6, RBMS2, RCN3, RDH5, RELN, REN, RGS17, RNF40, RNMT, ROBO1, RPE65, RPGR, RRAGB, RTN1, RXFP3, S100A14, S1PR3, S1PR5, SAA4, SASH1, SBF1, SDHB, SEC13, SEMA4B, SEMG1, SERPINB1, SERPINB8, SERPING1, SFN, SFRP1, SFRP2, SFSWAP, SGF29, SKIC2, SLBP, SLC11A2, SLC12A2, SLC1A1, SLC29A1, SLC31A2, SLC39A7, SLC3A2, SLC9A1, SLK, SMC1A, SNAP91, SNF8, SPAG1, SPECC1L, SPHK1, SPINT1, SRPRA, SST, SSX1, ST13, ST7, ST8SIA2, STAC, STK11, STMN2, STON2, STT3A, STX5, SULT2B1, SUPT4H1, SURF2, SYN2, SYNE1, SYT16, TAC1, TAS1R2, TBX20, TCAP, TCHH, TDO2, TEAD4, TENT4A, TESK1, TFAM, THG1L, TIMM8A, TMEM50A, TNFAIP1, TNNC1, TOMM40, TOR1A, TPD52, TPRKB, TRAPPC8, TRIM23, TRIM9, TRIOBP, TSN, TSPAN7, TSPO, TSSK2, TTC19, TTC3, TUFT1, TYROBP, UAP1, UGDH, UPK1B, UPK2, URM1, USH1C, USP48, UTS2R, VASH1, VASP, VPS11, VPS33B, WASHC5, WDR45, WDR6, WNT5A, YAE1, YIPF2, YIPF3, ZFY, ZNF17, ZNF174, ZNF41, ZNF821, ZP3, ZSCAN20, ZSCAN32, ZW10
